Paper: PMC5696339
Source: Rummagene, which extracts columns of genes from supplementary tables. Genes are given as human symbols even where the study used another organism, and not in the table's order.

Column: 41467_2017_1775_MOESM5_ESM.xlsx-Supplementary_Data_2-Unnamed_1
Caption: In our stage-1 meta-analyses, 57 of the published SNPs were genotyped and tested and 1**2**  Supplementary Data 2
Genes (53): ARRDC3 CCL20 CCND1 CD24 CD44 COMT COX11 CYP19A1 CYP1A1 CYP2C19 DAPK1 ERCC2 ESR1 FGFR2 GNAS GSTP1 IL10 IL12B IL21 IL6 KEAP1 LIG4 LSP1 MAP3K1 MMP2 MMP7 MMP8 MPO MTHFR NME1 NQO1 PBX1 PLAUR PPP2R2B PRKAG2 RAD51B RXRA SELE SIPA1 SLC28A3 SULT1E1 TGFBR2 TIMP3 TLR4 TOX3 TP53 VDR VEGFA XRCC1 XRCC2 XRCC3 ZFP36 ZNF350
